Paper: PMC5643959
Source: Rummagene, which extracts columns of genes from supplementary tables. Genes are given as human symbols even where the study used another organism, and not in the table's order.

Column: ejhg2017124x1.docx-0-Panel_1_34_genes
Caption: Click here for additional data file
Genes (34): CYP7B1, ATL1, CYP2U1, ZFYVE26, DDHD1, KIF1A, GJC2, SETX, SPG7, RTN2, BSCL2, AP4E1, SLC33A1, GBA2, HSPD1, NIPA1, AP4M1, WASHC5, SPART, AP5Z1, AP4S1, PLP1, AP4B1, KIF5A, SACS, ALS2, ERLIN2, PNPLA6, SPAST, REEP1, SPG11, SLC16A2, FA2H, SPG21

Column: ejhg2017124x1.docx-0-Panel_2_70_genes
Caption: Click here for additional data file
Genes (32): BICD2, CPT1C, ARL6IP1, CCT5, FA2H, CYP7B1, AP4S1, ENTPD1, MTRFR, ARSI, C19orf12, ALS2, CYP2U1, ATL1, AMPD2, DDHD1, AP4E1, FBXO7, ERLIN1, HSPD1, AP5Z1, GJA1, AP4B1, ERLIN2, BSCL2, GBA2, GAD1, DDHD2, AP4M1, B4GALNT1, GJC2, FLRT1

Column: ejhg2017124x1.docx-0-Panel_2_70_genes_1
Caption: Click here for additional data file
Genes (34): KIF5A, VCP, ZFR, MAG, PNPLA6, SPG7, RTN2, TFG, SLC33A1, REEP2, VPS37A, SPAST, KIF1C, SPG21, MT-ATP6, REEP1, SLC16A2, WASHC5, ZFYVE26, SAMHD1, TECPR2, WDR48, NIPA1, SETX, RAB3GAP2, USP8, PLP1, SACS, SPART, PGAP1, NT5C2, SPG11, KIF1A, L1CAM

Column: ejhg2017124a.nxml--Mutated_gene; ejhg2017124a.nxml--Gene
Caption: of previously reported series. A detailed phenotypic description of the families is presented in **Table 3**  Clinical characteristics of the 20 families with an established molecular diagnosisC19orf12CYP7B1GBA2SPG7SPG11ZFYVE26KIF5ANIPA1KIF1ASPASTERLIN2SACSREEP1
Genes (13): C19orf12, KIF5A, GBA2, SPG7, ZFYVE26, SACS, SPG11, REEP1, SPAST, CYP7B1, ERLIN2, KIF1A, NIPA1
